Gene lists read by software from the paper's tables and supplementary files (Rummagene). Names were converted to human gene symbols, whatever the organism studied; row order is not kept.

Genes (12): AADAC, CCL21, CHRDL1, EPYC, FGG, FOXL2NB, IGFBP1, JCHAIN, NDP, OMD, PRL, RORB
Column: 41598_2025_Article_28642.nxml-Table_2-Down_regulation

Paper: PMC12749014
